Gene lists read by software from the paper's tables and supplementary files (Rummagene). Names were converted to human gene symbols, whatever the organism studied; row order is not kept.

Genes (19): PTCH1, FANCE, NFKBIA, ARID2, SETD2, MSH6, FLT3, PDGFRA, MAP3K1, CIC, BRCA1, KDR, DDR2, ERBB3, IDH2, TSC2, GPC3, SRC, CD79A
Column: CAM4-12-8445-s002.docx-0-ABL1
Caption: next generation sequencing (NGS)‐based multiple gene assay involved 160 cancer‐related genes listed in Table **S1**  Table S1  Click here for additional data file

Genes (19): DICER1, IKZF1, TSHR, STK11, FUBP1, ASXL1, GRIN2A, NOTCH1, BRCA2, CREBBP, SF3B1, MAP4K3, PTEN, KIT, FAS, PHF6, MTOR, CD79B, ERBB4
Column: CAM4-12-8445-s002.docx-0-AKT1
Caption: next generation sequencing (NGS)‐based multiple gene assay involved 160 cancer‐related genes listed in Table **S1**  Table S1  Click here for additional data file

Genes (19): NOTCH2, U2AF1, SUFU, MUTYH, CRLF2, KLF6, GATA1, ATM, ERCC5, IL6ST, SLC7A8, DNMT3A, CDC73, PIK3CA, FBXO11, PTPN11, MDM2, H3-3A, BRIP1
Column: CAM4-12-8445-s002.docx-0-AKT2
Caption: next generation sequencing (NGS)‐based multiple gene assay involved 160 cancer‐related genes listed in Table **S1**  Table S1  Click here for additional data file

Genes (19): KMT2D, SMAD4, IL7R, TERT, MYC, RAC1, FBXW7, GATA2, ECT2L, PIK3R1, BTK, CSF1R, ESR1, MED12, VHL, NPM1, CDH1, ATRX, H3C2
Column: CAM4-12-8445-s002.docx-0-ALK
Caption: next generation sequencing (NGS)‐based multiple gene assay involved 160 cancer‐related genes listed in Table **S1**  Table S1  Click here for additional data file

Genes (19): HNF1A, MEN1, FGFR2, RB1, BAP1, PMS2, TNFAIP3, EGFR, CDK12, CTNNB1, JAK1, SMARCA4, EZH2, BUB1B, KRAS, NRAS, WT1, GATA3, MYD88
Column: CAM4-12-8445-s002.docx-0-AMER1
Caption: next generation sequencing (NGS)‐based multiple gene assay involved 160 cancer‐related genes listed in Table **S1**  Table S1  Click here for additional data file

Genes (19): SMARCB1, CDK4, JAK2, MAP2K1, PALB2, NF1, GNA11, FGFR3, MET, TNFRSF14, CYLD, CARD11, RET, BCL6, EP300, TENT5C, HRAS, XPC, PPP2R1A
Column: CAM4-12-8445-s002.docx-0-APC
Caption: next generation sequencing (NGS)‐based multiple gene assay involved 160 cancer‐related genes listed in Table **S1**  Table S1  Click here for additional data file

Genes (19): GNAQ, DAXX, NF2, EPCAM, CBL, BCOR, JAK3, SMO, MLH1, CDKN2A, FANCA, MAP2K2, FH, ZNF2, HSPH1, ROS1, TP53, PAX5, PRDM1
Column: CAM4-12-8445-s002.docx-0-AR
Caption: next generation sequencing (NGS)‐based multiple gene assay involved 160 cancer‐related genes listed in Table **S1**  Table S1  Click here for additional data file

Genes (19): PBRM1, CHEK2, ZRSR2, MSH2, IDH1, CBLB, PRKAR1A, NFE2L2, DDB2, TSC1, GNAS, SDHB, FANCD2, MAP2K4, SPOP, ERBB2, KDM6A, FLCN, BRAF
Column: CAM4-12-8445-s002.docx-0-ARID1A
Caption: next generation sequencing (NGS)‐based multiple gene assay involved 160 cancer‐related genes listed in Table **S1**  Table S1  Click here for additional data file

Genes (38): BRD4, ESR1, SPEN, DDR2, CTNNA1, ATRX, MAP2K1, CD274, IKBKE, PDGFRB, JAK3, CDK6, TSC1, RAD51, FGF6, KIT, GNA11, PMS2, RB1, MTOR, FLT3, FBXW7, SDHA, APC, MDM4, NRAS, WT1, HGF, TBX3, SMAD4, PRKCI, EPHB1, PARP1, CHEK1, BCL2L1, CASP8, MLH1, NF2
Column: CAM4-12-8445-s001.docx-0-ABL1
Caption: using proprietary software developed by Foundation Medicine. F1CDx detected 324 genes (listed in Table **S2**)  Table S2  Click here for additional data file

Genes (38): CTNNB1, CBFB, DIS3, RAD51B, FGF10, JUN, GNA13, AURKA, CD70, NFE2L2, HNF1A, MED12, MUTYH, PDK1, MAP2K2, TEK, EZH2, SPOP, BRIP1, FOXL2, EPHB4, CHEK2, PARP2, SDHB, TSC2, BCL2L2, RBM10, MPL, NT5C2, PTCH1, XPO1, AR, KLHL6, IKZF1, POLD1, FGFR1, CDK8, SMARCA4
Column: CAM4-12-8445-s001.docx-0-ACVR1B
Caption: using proprietary software developed by Foundation Medicine. F1CDx detected 324 genes (listed in Table **S2**)  Table S2  Click here for additional data file

Genes (38): TET2, KMT2A, HRAS, ARAF, GNAQ, MEF2B, PTEN, AURKB, CUL3, CDKN1A, PARP3, TYRO3, INPP4B, RAD51C, DNMT3A, MRE11, MYC, POLE, NTRK1, KDM5A, SDHC, XRCC2, CD79A, MAP2K4, FGFR2, REL, PIK3C2B, CBL, ERBB2, BCL6, FUBP1, BTG1, TENT5C, FGF12, NFKBIA, CIC, SRC, SMARCB1
Column: CAM4-12-8445-s001.docx-0-AKT1
Caption: using proprietary software developed by Foundation Medicine. F1CDx detected 324 genes (listed in Table **S2**)  Table S2  Click here for additional data file

Genes (38): CD79B, SDHD, MAP3K1, IRF2, MEN1, STAG2, GNAS, PTPN11, PAX5, FANCA, ARFRP1, PPARG, ZNF217, CCND1, DOT1L, FGF14, CUL4A, HSD3B1, MSH2, GABRA6, FGFR3, KMT2D, U2AF1, NKX2-1, PIK3C2G, BCOR, CREBBP, SMO, AXIN1, TGFBR2, MYCL, KDM5C, NTRK2, RET, ERBB3, BTG2, RAD51D, CDKN1B
Column: CAM4-12-8445-s001.docx-0-AKT2
Caption: using proprietary software developed by Foundation Medicine. F1CDx detected 324 genes (listed in Table **S2**)  Table S2  Click here for additional data file

Genes (38): BTK, CRKL, VEGFA, MSH3, CCND2, AXL, STAT3, FGF19, FANCC, PIK3CA, ID3, ARID1A, CXCR4, BCORL1, PPP2R1A, PBRM1, ERBB4, RAD52, EED, RICTOR, NTRK3, NOTCH1, PTPRO, KDM6A, MYCN, TIPARP, SNCAIP, MAP3K13, MERTK, GRM3, ZNF703, FGFR4, CDKN2A, GATA3, SETD2, CDC73, IRF4, KRAS
Column: CAM4-12-8445-s001.docx-0-AKT3
Caption: using proprietary software developed by Foundation Medicine. F1CDx detected 324 genes (listed in Table **S2**)  Table S2  Click here for additional data file

Genes (37): MET, KDR, ASXL1, RAD54L, MYD88, GSK3B, NOTCH2, BRAF, PPP2R2A, CCND3, GATA4, PDCD1, BAP1, LTK, IRS2, IDH1, SF3B1, FANCG, FH, EMSY, FGF23, ERCC4, TNFAIP3, CYP17A1, MSH6, PIK3CB, STK11, CSF1R, CDH1, VHL, P2RY8, EGFR, RNF43, MAPK1, CDKN2B, QKI, SOCS1
Column: CAM4-12-8445-s001.docx-0-ALK
Caption: using proprietary software developed by Foundation Medicine. F1CDx detected 324 genes (listed in Table **S2**)  Table S2  Click here for additional data file

Genes (37): SOX2, MST1R, RAC1, PIK3R1, KEAP1, PALB2, IDH2, ROS1, TNFRSF14, H3-3A, EP300, RAF1, CCNE1, FGF3, ERG, ATM, PDCD1LG2, FLCN, NBN, CDK12, JAK1, BRCA1, CALR, FANCL, CDKN2C, MCL1, DAXX, BARD1, SGK1, PRDM1, SUFU, NOTCH3, LYN, NSD2, GATA6, CSF3R, MITF
Column: CAM4-12-8445-s001.docx-0-ALOX12B
Caption: using proprietary software developed by Foundation Medicine. F1CDx detected 324 genes (listed in Table **S2**)  Table S2  Click here for additional data file

Genes (36): RAD21, TP53, KEL, NSD3, DDR1, CTCF, CARD11, FGF4, SYK, HDAC1, ATR, MKNK1, FLT1, PIM1, CDK4, JAK2, NF1, MDM2, SMAD2, SOX9, PRKN, MTAP, RPTOR, BCL2, NPM1, CD22, PRKAR1A, ERRFI1, CEBPA, FAS, MAF, GID4, RARA, BRCA2, EPHA3, PDGFRA
Column: CAM4-12-8445-s001.docx-0-AMER1
Caption: using proprietary software developed by Foundation Medicine. F1CDx detected 324 genes (listed in Table **S2**)  Table S2  Click here for additional data file

Genes (14): FOXA1, GATA4, CTNNB1, BRCA2, FANCA, ARID1A, APC, KRAS, PIK3CA, SPOP, ATM, RB1, AR, TP53
Column: CAM4-12-8445.nxml--Cancer
Caption: cancer, some reports indicate that the alterations are less frequent in ductal adenocarcinomas (Table **2**)  The percentage of genomic alterations of ductal adenocarcinoma in this cohort compared with major studies in patients with ductal adenocarcinoma to date, sporadic localized prostate cancer (The TCGA data set), and advanced prostate cancer (The SU2C‐PCF International Prostate Cancer Dream Team discovery set)Location of studyNumber of patientsGenesPIK3CAPI3KCBATMBRCA2FANCAAPCCTNNB1MAP3KIARARID1AFOXA1GATA4KRASMLL2MycRB1SPOPTP53

Paper: PMC10134333
